Paper: PMC5814752
Source: Rummagene, which extracts columns of genes from supplementary tables. Genes are given as human symbols even where the study used another organism, and not in the table's order.

Column: mmc2.xlsx-Supplementary_Table_1-Target
Caption: have chemical tools in public databases fulfilling minimum requirements of potency, selectivity, and permeability (**Table S1**)  Table S1. Details of Minimum-Quality Chemical Tools for Each Cancer Driver Gene, Related to Figure 1 and STAR Methods
Genes (188): NTN4 CTNNB1 EIF4G3 FIP1L1 MYH11 ABL2 NUP107 ERBB3 NEDD4L MFNG BCL11A AQR STAG1 MCM3 RBBP7 MDM4 TRIP10 WIPF1 EEF1B2 TAF1 IDH2 CCND3 ADGRL2 HDAC9 CAD IREB2 TFDP1 DLG1 PGR IGF1R COL1A1 YBX1 RPSA2 MECOM ALK STARD13 MRTFA AHNAK MACF1 EIF4A2 NRAS PTPRU MGMT SOS1 NTRK1 CAT ACAD8 KRAS TCF4 G3BP2 HLF PPP2R5C NTRK2 CDK6 MYH10 HNF1A ELF4 ACTG1 CLTC EIF4G1 MED17 PLXNB2 SRGAP3 BPTF ACTG2 PRRX1 ASPM ERBB2 FAT2 PCBP1 CHD6 NCOR2 ABL1 PPP2R1A SOS2 HSPA8 SF3B1 SMC1A TXNIP ACTB KMT2A ERCC2 SPRR3 PLCB1 KALRN BRAF KDR NDRG1 AKT3 MYH14 MMP2 MAP3K4 PCSK6 FGFR2 ROS1 PRPF8 ADCY1 DHX35 NKX3-1 MED12 CCNE1 ROBO2 POM121 DHX9 LRP6 CCND1 MTOR CRNKL1 PCDH18 ARHGEF2 BAZ2B NCK1 YBX3 MCM8 PTPRF ARFGEF2 GNA11 HRAS FKBP5 KAT6B SCAI CLCC1 RHOA NUP98 RAC1 MEF2C FGFR3 TJP2 ACACA CCT5 PTPN11 MDM2 U2AF1 EPHB2 SOX17 HSP90AA1 TRERF1 CARM1 ADAM10 NFE2L2 HCFC1 BRWD1 SIN3A KIT PAX5 PIK3CA CDK4 MET AHR FGFR1 SRGAP1 AKT1 EPHA1 RET GNAS WNT5A TAOK2 CTTN RHEB CNOT3 CHD9 MAX MAP2K1 SETDB1 PLXNA1 NR2F2 RFC4 AURKA ANK3 RAF1 PLCG1 DIS3 ASH1L FLT3 ITGA9 NTRK3 F8 IRF7 BCLAF1 IDH1 CCND2 ZNF814 AGO3 PIK3R3 CHD4 POLR2B TRIO EGFR

Column: mmc3.xlsx-Supplementary_Table_2-Target_name
Caption: in Probe Miner, and 18 (39%) rank among the top 5 (Figure 4 and **Table S2**)  Table S2. Comparative Analysis with the Chemical Probes Portal Probes (http://www.chemicalprobes.org/browse_probes; Downloaded 6 February, 2017), Related to Figure 4 and STAR Methods
Genes (55): SYK SETD7 MET IGF1R CHEK2 CHEK1 PIK3CA DYRK1B PRMT5 ERBB3 PAK1 CSNK2A1 LRRK2 OPRK1 MAPK7 ERN1 BMX BRD9 JAK2 AURKB PIR BRD4 EHMT2 ABL1 MAP2K1 MAP2K5 JAK3 ATR PRMT6 DDR1 PLK4 MAPK14 MTOR SMYD2 KMT2A EZH2 PARG ATM PDK1 ALK L3MBTL3 DOT1L GPX4 CDK7 PRMT3 ERBB2 VHL WDR5 MAPKAPK2 EED CSNK1E AURKA PADI4 BTK FLT3
